Gene lists read by software from the paper's tables and supplementary files (Rummagene). Names were converted to human gene symbols, whatever the organism studied; row order is not kept.

Genes (8): FAF1, C2CD3, DENND5A, DOCK1, SPPL3, SLC9A6, MICAL2, ENO1
Column: animals-14-02500.nxml-Table_2-Source_Gene

Paper: PMC11394362
